Paper: PMC7910953
Gene lists read by software from the paper's tables and supplementary files (Rummagene). Names were converted to human gene symbols, whatever the organism studied; row order is not kept.

Column: viruses-13-00155.nxml--Cell_Marker
Caption: 2D monolayers was evaluated by determining the gene expression of six epithelial cells markers (**Table 3**)  Relative gene expression level of intestinal epithelial cell markers in differentiated HIE 2D monolayers using cycle threshold (Ct) value of RT-PCR assay as a proxyLGR5SIMUC2CHGADEFA5DCLK1
Genes (6): SI DCLK1 DEFA5 LGR5 MUC2 CHGA
